Paper: PMC12560486
Gene lists read by software from the paper's tables and supplementary files (Rummagene). Names were converted to human gene symbols, whatever the organism studied; row order is not kept.

Column: 13148_2025_Article_1992.nxml-Table_3-UCSC_RefGene
Genes (9): PTCH1 FKBP5 HIP1 ELN LSM4 BAIAP2 LDLRAP1 CLCN7 PRKN

Column: 13148_2025_1992_MOESM1_ESM.docx-0-Supplementary_Table_1_Features_of_8_differentially_methylated_CpG_positions_among_longer_and_shorter_OS_in_the_TCGA_LUAD_5
Genes (6): DPYSL3 CRIM1 GIT2 HHAT POGZ SMAD3
